Paper: PMC12064649 (part 1 of 3)
Source: Rummagene, which extracts columns of genes from supplementary tables. Genes are given as human symbols even where the study used another organism, and not in the table's order.

Column: 41467_2025_59627_MOESM5_ESM.xlsx-Suppl_Data_1a_Prot_Quant-Ensembl_gene_id
Genes (1895): A1BG A2M A2ML1 AAR2 AARS1 AASDHPPT ABCB10 ABCD3 ABCE1 ABCF2 ABCF3 ABHD14B ABLIM1 ACAA1 ACAA2 ACAD9 ACADVL ACAP2 ACAT1 ACLY ACOT7 ACOT8 ACOT9 ACOX1 ACP3 ACP7 ACSL1 ACSL3 ACSM3 ACTB ACTBL2 ACTC1 ACTL6A ACTN1 ACTR1A ACTR2 ACTR3 ADAM10 ADAR ADH5 ADRM1 ADSL ADSS2 AFG2A AFG3L2 AFM AGL AGPS AGR2 AHCY AHNAK AHNAK2 AHSA1 AIFM1 AIMP1 AIMP2 AIP AK1 AK2 AKAP7 AKR1A1 AKR1B1 AKR1C1 AKR1C3 AKT1 AKT2 ALB ALDH18A1 ALDH1A1 ALDH1A3 ALDH1B1 ALDH3A2 ALDH7A1 ALDH9A1 ALDOA ALDOC ALG1 ALG10 ALG3 ALG6 ALOX12B ANKRD22 ANP32B ANP32E ANPEP ANXA1 ANXA11 ANXA2 ANXA3 ANXA4 ANXA5 ANXA6 ANXA7 ANXA8 AOC3 AP1B1 AP1G1 AP1G2 AP1M1 AP1S1 AP1S2 AP2A1 AP2A2 AP2B1 AP2M1 AP2S1 AP3B1 AP3D1 AP3M1 AP3M2 AP3S1 AP3S2 AP4S1 APEH API5 APIP APMAP APOA1 APOC3 APOD APOE APOOL APRT ARCN1 ARF3 ARF4 ARF5 ARF6 ARFGEF1 ARHGAP1 ARHGAP21 ARHGDIA ARL1 ARL2 ARL3 ARL6IP5 ARL8A ARMC8 ARPC1A ARPC2 ARPC3 ARPC4 ARPC5L ARSF ASAH1 ASPH ASPRV1 ASS1 ATAD3B ATG9A ATIC ATL3 ATP12A ATP13A1 ATP1A1 ATP1B1 ATP1B3 ATP2A2 ATP2B1 ATP2B4 ATP5F1A ATP5F1B ATP5F1C ATP5F1D ATP5MF ATP5PB ATP5PD ATP5PO ATP6AP1 ATP6V0A1 ATP6V0A2 ATP6V0C ATP6V0D1 ATP6V1A ATP6V1B2 ATP6V1D ATP6V1E1 ATP6V1G1 ATP6V1H ATP9A ATRIP ATXN10 AUP1 AXL AZGP1 B3GALT6 B3GAT3 BAG2 BAIAP2 BANF1 BAX BCAP31 BCAT1 BCCIP BCKDK BID BIRC6 BKGD BLM BLMH BLOC1S2 BLVRA BLVRB BNC2 BPIFA1 BSG BUB3 BYSL BZW1 BZW2 C1QBP C2CD2 C3 C9orf72 CAB39 CACYBP CAD CALD1 CALM3 CALML3 CALR CALU CAMSAP3 CAND1 CAP1 CAP2 CAPG CAPN1 CAPN2 CAPNS1 CAPRIN1 CAPZA1 CAPZA2 CAPZB CARD18 CARMIL1 CASP6 CAT CAV1 CAV2 CAVIN1 CAVIN2 CBR1 CBS CBX1 CBX3 CCAR1 CCAR2 CCDC124 CCDC47 CCDC88A CCT2 CCT3 CCT4 CCT5 CCT6A CCT7 CD151 CD44 CD47 CD59 CD63 CDC37 CDC42 CDC42BPB CDC5L CDIPT CDK1 CDK2 CDK5 CDK5RAP3 CDK6 CEBPZ CENPV CEP44 CEP70 CEP78 CERS2 CFL1 CFL2 CHD5 CHEK1 CHP1 CHTF18 CIAO1 CIAO2B CKAP4 CKAP5 CKB CLCC1 CLCN7 CLIC3 CLIC4 CLIP1 CLNS1A CLPTM1 CLPX CLTA CLTC CLU CMAS CMBL CMPK1 CNBP CNDP2 CNFN CNIH4 CNOT1 CNP CNPY2 COASY COL12A1 COL18A1 COL1A1 COL6A1 COL6A3 COLGALT1 COMMD2 COMT COPA COPB1 COPB2 COPE COPG1 COPG2 COPRS COPS4 COPZ1 COQ5 CORO1B CORO1C COTL1 COX4I1 COX7A2 CPA4 CPNE1 CPNE3 CPOX CPSF3 CPVL CRABP2 CRBN CRIP2 CRTAP CS CSDE1 CSE1L CSK CSNK1A1 CSNK2A1 CSRP1 CST6 CSTB CTNND1 CTPS1 CTPS2 CTSA CTSC CTSH CTSV CUL4A CYB5B CYB5R2 CYB5R3 CYC1 CYCS CYP1B1 CYRIB DAP3 DARS1 DBI DBN1 DCD DCDC2 DCTD DCTN1 DCXR DDB1 DDOST DDX1 DDX17 DDX18 DDX19A DDX21 DDX28 DDX39A DDX3X DDX42 DDX47 DDX49 DDX5 DDX50 DDX6 DDX60 DECR1 DEK DENND4C DENR DERL1 DHCR24 DHFR DHRS2 DHRS7B DHX15 DHX30 DHX38 DHX40 DHX57 DHX9 DIAPH1 DIMT1 DIS3 DLAT DLD DLST DNAAF5 DNAJA1 DNAJA2 DNAJB1 DNAJB11 DNAJB6 DNAJC10 DNAJC11 DNAJC13 DNAJC19 DNAJC7 DNM1L DNM2 DNPH1 DOCK11 DOCK4 DOCK9 DOLK DPF2 DPM1 DPP3 DPP7 DPY19L1 DPYSL2 DPYSL3 DRAP1 DRG1 DSTN DTD1 DTX3L DUT DYM DYNC1H1 DYNC1LI1 DYNC1LI2 DYNLL1 E2F7 EARS2 ECHDC1 ECHS1 ECM1 ECPAS EDC4 EEA1 EEF1A1 EEF1E1 EEF1G EEF2 EFHD2 EFL1 EFR3A EFTUD2 EGFR EHBP1 EHD1 EHD2 EHD4 EIF1AY EIF2AK2 EIF2AK3 EIF2AK4 EIF2B1 EIF2S1 EIF2S2 EIF2S3 EIF3A EIF3B EIF3CL EIF3D EIF3E EIF3F EIF3G EIF3H EIF3I EIF3L EIF3M EIF4A1 EIF4A2 EIF4B EIF4G1 EIF4G2 EIF4H EIF5 EIF6 ELAVL1 ELMO1 ELMO2 ELOC EMC3 EMD ENO1 ENOPH1 ENTPD5 EPB41L1 EPB41L2 EPB41L4B EPB41L5 EPN2 EPPK1 EPRS1 EPS8L1 EPS8L2 ERAP1 ERAP2 ERBB2 ERCC2 ERGIC2 ERGIC3 ERH ERI1 ERLIN2 ERO1A ERP29 ERVK3-1 ESYT1 ESYT2 ETF1 ETFA EVPL EXOC2 EXOC4 EXOSC7 EZR FABP3 FABP5 FAF2 FAM120A FAM162A FANCD2 FANCI FAR1 FARP1 FARSA FARSB FASN FASTKD2 FAT3 FAU FCHSD1 FCSK FDPS FEN1 FERMT1 FGB FGF2 FGG FH FKBP10 FKBP1A FKBP4 FLNA FLNB FLNC FLOT2 FMNL2 FN1 FOXRED1 FSCN1 FSIP2 FTH1 FTL FTSJ3 FUBP1 FUBP3 FUS FXR1 FYTTD1 G3BP1 G3BP2 G6PC3 G6PD GALK1 GALNT2 GAN GANAB GAPDH GAPVD1 GARS1 GATD1 GATM GBA1 GC GCLM GCN1 GDI1 GDI2 GDPD3 GDPGP1 GEMIN5 GET3 GFPT1 GGCT GGH GIPC1 GLO1 GLRX3 GLS GLTP GLUD1 GLUL GM2A GMDS GMPPA GMPPB GMPS GNAI2 GNAI3 GNAS GNB1 GNL3 GNPDA1 GOLT1B GOT1 GOT2 GPC4 GPD2 GPHRB GPI GPNMB GPT GPX4 GPX8 GRB2 GRHPR GRWD1 GSDME GSK3A GSK3B GSN GSPT2 GSR GSS GSTK1 GSTM3 GSTO1 GSTP1 GTF2I GTF2IRD2 GTF3C1 GTF3C3 GTF3C5 GTPBP4 GUF1 GULP1 H1-10 H1-3 H1-5 H2AZ1 H2BC11 H2BC12 HACD3 HACL2 HADHA HADHB HAL HARS1 HAT1 HAUS2 HAX1 HBB HBD HCFC1 HDAC2 HDGF HEATR1 HEBP1 HEBP2 HEPHL1 HERC5 HEXB HIBADH HINT1 HINT2 HIP1R HK1 HK2 HKDC1 HLA-A HLA-C HLTF HM13 HMGA1 HMGB1 HMGCS1 HMOX1 HNRNPA0 HNRNPA1 HNRNPA2B1 HNRNPA3 HNRNPAB HNRNPC HNRNPD HNRNPDL HNRNPF HNRNPH2 HNRNPH3 HNRNPK HNRNPM HNRNPU HNRNPUL1 HNRNPUL2 HP HP1BP3 HPRT1 HPS6 HPX HSD17B10 HSD17B12 HSD17B4 HSDL2 HSP90AA1 HSP90AB1 HSP90B1 HSPA14 HSPA4 HSPA5 HSPA8 HSPA9 HSPB1 HSPBP1 HSPD1 HSPE1 HSPH1 HUNK HUWE1 IARS2 ICMT IDE IDH1 IDH2 IDI1 IFIT5 IFITM3 IFRD2 IGF2BP2 IGF2BP3 IGF2R IGFBP2 IL18 IL1RN IL36G IL36RN ILF2 ILF3 ILK IMMT IMPA2 IMPDH2 INTS11 INTS4 IPO5 IPO7 IPO8 IPO9 IQGAP1 IRAK1 ITGA3 ITGA6 ITGB1 ITIH1 ITIH2 ITPA ITPR2 ITPR3 IVD IVNS1ABP JAGN1 JAK1 JAK2 JCHAIN KARS1 KATNA1 KATNBL1 KCTD12 KDELR1 KDSR KHDRBS1 KHSRP KIF11 KIF13B KIF18B KIF22 KIF2A KIF5B KLC1 KLC2 KLK10 KLK6 KNTC1 KPLCE KPNA1 KPNA2 KPNA4 KPNB1 KRT4 KRTCAP2 KTN1 L2HGDH LAMB1 LAMC1 LAMP1 LAMP2 LAMTOR1 LAMTOR3 LAMTOR5 LANCL1 LAP3 LARP4 LARS1 LAS1L LASP1 LBR LCLAT1 LCN2 LDHB LGALS1 LGALS3 LGALS3BP LIG3 LMAN1 LMAN2 LMF2 LMNA LMNB1 LMNB2 LNPEP LOC122526780 LONP1 LONP2 LORICRIN LPCAT1 LPL LPO LPP LRBA LRG1 LRPPRC LRRC40 LRRC47 LRRC59 LSM6 LSM7 LTA4H LTF LUC7L2 LY6D LYPLA1 LYZ M6PR MAB21L4 MACF1 MAD2L1 MAGED2 MAIP1 MAL2 MANF MAP1B MAP1LC3C MAP2K1 MAP2K2 MAP2K3 MAP2K4 MAP3K7 MAP4 MAPK1 MAPK6 MARCKS MARS1 MAT2A MATR3 MCCC1 MCCC2 MCM2 MCM3 MCM4 MCM5 MCM6 MCM7 MCMBP MCTS1 MCU MDH1 MDH2 MDK MDN1 MED23 MED24 MELK MEMO1 MET METAP1 METTL15 MFN2 MGA MGAT1 MGST1 MGST2 MLEC MMS19 MOB1B MOGS MON2 MOV10 MPDU1 MRPL12 MRPL15 MRPL16 MRPL18 MRPL19 MRPL21 MRPL22 MRPL3 MRPL37 MRPL4 MRPL43 MRPL49 MRPL50 MRPS23 MRPS27 MRPS28 MRPS30 MRPS34 MRTO4 MSH2 MSH3 MSH6 MSN MT1G MTA1 MTA2 MTAP MTERF3 MTFMT MTHFD1 MTHFD1L MTPAP MTPN MTREX MVP MYADM MYBBP1A MYDGF MYH14 MYH9 MYL12B MYL6 MYO1B MYO1C MYO1D MYOF NAA10 NAA15 NAA25 NACA NACA2 NAE1 NAGK NAMPT NAP1L1 NAPA NARS1 NASP NAT10 NAT14 NBPF10 NCAPD2 NCAPG NCBP1 NCCRP1 NCEH1 NCKAP1 NCLN NDRG1 NDRG2 NDRG3 NDUFA12 NDUFA13 NDUFA5 NDUFA9 NDUFB5 NDUFS2 NDUFS3 NDUFS7 NDUFS8 NDUFV1 NDUFV2 NEDD4L NEK7 NEK9 NELFB NEMP1 NES NEU2 NIBAN1 NIBAN2 NIPSNAP1 NIT2 NLRX1 NMD3 NME1 NME2 NNMT NOC2L NOC3L NONO NOP2 NOP56 NOP58 NPC1 NPEPPS NPLOC4 NPM1 NQO1 NSMCE1 NSUN2 NT5C2 NT5C3A NT5DC1 NT5E NTMT1 NTPCR NUB1 NUBP2 NUBPL NUCB2 NUCLEOLIN NUDC NUDCD2 NUDT2 NUDT21 NUDT4B NUDT5 NUMA1 NUMB NUP107 NUP133 NUP188 NUP205 NUP210 NUP214 NUP88 NUP93 NUP98 NVL NXF1 NXT1 NXT2 OAS3 OAT ODR4 OGDH OGT OLA1 OPA1 OSBPL10 OSBPL8 OSBPL9 OSTC OTUB1 OXSR1 P3H1 P4HB PA2G4 PABPC1 PABPC4 PACS1 PAFAH1B1 PAFAH1B2 PAFAH1B3 PAICS PAK2 PALLD PARD3 PARD6B PARK7 PARP1 PARP14 PARP4 PARP9 PARVA PC PCBP1 PCBP2 PCMT1 PCNA PCYOX1 PDAP1 PDCD11 PDCD6 PDCD6IP PDE12 PDGFA PDHA1 PDHB PDIA3 PDIA4 PDIA6 PDLIM4 PDLIM5 PDLIM7 PDS5A PDXK PEA15 PEBP1 PELO PEPD PES1 PEX11B PEX3 PFDN2 PFDN4 PFKFB2 PFKFB3 PFKL PFKP PFN1 PFN2 PGAM1 PGAM5 PGD PGK1 PGLS PGLYRP2 PGM1 PGM2 PGM3 PGP PGRMC1 PGRMC2 PHB1 PHB2 PHF6 PHGDH PHKB PIGK PIGR PIK3R4 PIP PIP5K1C PIR PKM PKP3 PLA2G4D PLA2G4E PLBD1 PLBD2 PLCD3 PLD3 PLEC PLEKHA1 PLIN3 PLK1 PLOD1 PLOD2 PLP2 PLS1 PLS3 PLSCR1 PLTP PLXNB2 PML PNPLA6 PNPO POF1B POLD1 POLDIP2 POLR2B POLR2E POLRMT PON2 POR POTEJ PPA1 PPIA PPIB PPIH PPL PPM1A PPM1B PPM1F PPME1 PPP1CA PPP1CC PPP1R14B PPP1R37 PPP1R7 PPP2CB PPP2R1A PPP2R2A PPP2R5D PPT1 PRCP PRDX1 PRDX2 PRDX3 PRDX4 PRDX5 PRDX6 PREP PRKAA1 PRKACB PRKAG1 PRKAR1A PRKAR2A PRKAR2B PRKCD PRKCI PRKCSH PRKD2 PRKDC PRMT1 PRMT5 PRORP PRPF19 PRPF6 PRPS1 PRPS2 PRPSAP1 PRPSAP2 PRSS3 PSAP PSAPL1 PSAT1 PSMA1 PSMA2 PSMA3 PSMA4 PSMA5 PSMA6 PSMA7 PSMB1 PSMB2 PSMB4 PSMB5 PSMB7 PSMC1 PSMC2 PSMC3 PSMC5 PSMC6 PSMD1 PSMD10 PSMD11 PSMD13 PSMD14 PSMD2 PSMD3 PSMD4 PSMD5 PSMD6 PSMD7 PSMD8 PSMD9 PSME3 PSPC1 PTBP1 PTBP3 PTCD3 PTDSS1 PTGES3 PTGR1 PTK7 PTMA PTPA PTPMT1 PTS PUF60 PURA PURB PUS1 PYGB PYGL PZP QARS1 QNG1 QPCTL QPRT QSOX1 QTRT2 RAB10 RAB13 RAB14 RAB18 RAB1A RAB1B RAB21 RAB25 RAB29 RAB2A RAB32 RAB38 RAB3B RAB3D RAB3GAP2 RAB5A RAB5C RAB6A RAB7A RAB9A RABL2A RABL3 RAC1 RACK1 RAD21 RAD23B RAD50 RADIL RALA RALY RAN RANBP1 RANBP2 RANGAP1 RAP1B RAP1GDS1 RARS1 RARS2 RASSF6 RBBP4 RBBP7 RBM10 RBM14 RBM3 RBM39 RBM5 RBM8A RBMX RBP1 RCC1 RCN1 RCN2 RDX RECQL REEP5 RER1 REST RETREG2 RETREG3 RFC1 RFC2 RFC3 RFC4 RFC5 RHEB RHOC RHOF RHOG RHOT1 RHOT2 RIC8A RIN1 RIOK1 RIOX1 RIPK2 RNASE7 RNF17 RNF213 RNGTT RNPEP RNPS1 RO60 ROCK1 RPA1 RPL10 RPL10A RPL11 RPL12 RPL13 RPL13A RPL14 RPL15 RPL17 RPL18 RPL18A RPL19 RPL21 RPL22 RPL23 RPL23A RPL24 RPL26 RPL27 RPL27A RPL28 RPL29 RPL3 RPL30 RPL31 RPL32 RPL34 RPL35 RPL35A RPL36 RPL36AL RPL37A RPL38 RPL4 RPL5 RPL6 RPL7 RPL7L1 RPL8 RPL9 RPLP0 RPLP1 RPLP2 RPN1 RPRD1B RPS10 RPS11 RPS12 RPS13 RPS14 RPS15A RPS16 RPS19 RPS20 RPS21 RPS23 RPS24 RPS26 RPS27 RPS27A RPS28 RPS3 RPS4X RPS5 RPS6 RPS7 RPS8 RPSA RPTOR RRAGD RRAS2 RRBP1 RRM1 RSL1D1 RSU1 RTCB RTN3 RTN4 RTRAF RUNDC3A RUVBL1 RUVBL2 S100A10 S100A11 S100A14 S100A16 S100A2 S100A6 SACM1L SAMM50 SAR1A SARNP SARS1 SART3 SBDS SBSN SCARB2 SCCPDH SCD SCFD1 SCYL1 SCYL2 SDCBP SDHA SDR9C7 SEC11A SEC13 SEC16A SEC22B SEC23A SEC61A1 SEC63 SEH1L SEL1L SENP3 SEPTIN11 SEPTIN2 SEPTIN7 SEPTIN9 SERBP1 SERPINA12 SERPINA3 SERPINA7 SERPINB1 SERPINB13 SERPINB5 SERPINB6 SERPINB7 SERPINB9 SERPINC1 SERPINH1 SET SF3A1 SF3A3 SF3B1 SF3B2 SF3B3 SF3B6 SFN SFPQ SFRP1 SFXN1 SFXN3 SGPL1 SGTA SH3BGRL3 SH3GL1 SHMT2 SHPK SIPA1 SKP1 SLAIN2 SLC11A2 SLC16A3 SLC1A5 SLC25A1 SLC25A10 SLC25A11 SLC25A13 SLC25A17 SLC25A22 SLC25A3 SLC25A4 SLC25A5 SLC26A2 SLC27A4 SLC29A3 SLC2A1 SLC35F6 SLC3A2 SLC44A1 SLC44A2 SLC66A1 SLC7A5 SLK SMAD9 SMARCA4 SMARCA5 SMARCC2 SMC1A SMC2 SMC3 SMC4 SMCHD1 SMG8 SMG9 SMPD3 SNAP91 SND1 SNRNP200 SNRNP70 SNRPA SNRPA1 SNRPB SNRPD1 SNRPD2 SNRPD3 SNRPE SNTB2 SNX2 SNX3 SOD1 SOD2 SORD SP100 SPIN1 SPIN2A SPIN4 SPINDOC SPINK5 SPNS1 SPRR1A SPRR1B SPRR2A SPRR2D SPRR2F SPRR2G SPRR4 SPRR5 SPTAN1 SPTBN1 SPTLC1 SPTLC2 SQOR SRI SRM SRP14 SRP68 SRP9 SRPRA SRPRB SRR SRRT SRSF1 SRSF2 SRSF3 SRSF4 SRSF7 SRSF9 SSB SSR1 SSR3 SSR4 SSRP1 ST13 STAG1 STARD3 STAT1 STAT2 STAT3 STEAP3 STIM1 STIP1 STK24 STK26 STK35 STK38 STK38L STK39 STMN1 STOM STOML2 STRAP STT3A STT3B STUB1 STXBP3 SUB1 SUCLA2 SUGP2 SULT1A1 SULT2B1 SUMO2 SUN2 SUPT16H SYBU SYNCRIP SYNE2 SYPL1 TAB1 TAB2 TAB3 TAF4 TAGLN2 TALDO1 TARDBP TARS1 TASOR TBCA TBK1 TBR1 TCIRG1 TCP1 TECR TELO2 TET2 TEX10 TEX264 TF TFAM TFRC TGFB1I1 TGM2 THBS1 THRAP3 THUMPD1 TIMM21 TIMM44 TIMM50 TKFC TKT TLN1 TM9SF2 TM9SF3 TM9SF4 TMBIM6 TMED10 TMED7 TMED9 TMEM109 TMEM165 TMEM167A TMEM185B TMEM214 TMEM259 TMEM33 TMEM43 TMEM97 TMOD3 TMPO TMTC3 TMX1 TNFAIP2 TNPO1 TNPO3 TNS3 TOMM22 TOMM34 TOMM40 TOP2A TOP2B TOR1AIP1 TOR1AIP2 TP53BP1 TPD52 TPD52L2 TPI1 TPM1 TPM3 TPM4 TPP1 TPP2 TPR TPT1 TRA2B TRAF4 TRAM1 TRAP1 TREX2 TRIM21 TRIM25 TRIM28 TRIP11 TRIP13 TRMT10C TRMT112 TRMT13 TRMT1L TRNT1 TRRAP TRUB2 TSFM TSG101 TSLIG2 TSLIG3A TSLIG3B TSN TSPAN1 TSPAN14 TSPO TST TTC1 TTI1 TTR TUBA1A TUBA1C TUBA4A TUBB2A TUBB2B TUBB3 TUBB4A TUBB4B TUBB6 TUBB8 TUBG1 TUBGCP2 TUBGCP3 TUFM TWF1 TWF2 TXN TXNDC12 TXNDC17 TXNDC5 TXNL1 TXNRD1 TYMP U2AF2 UACA UAP1 UBA1 UBA2 UBAP2L UBE2I UBE2K UBE2L3 UBE2M UBE2N UBE2V1 UBE3C UBQLN4 UBR4 UBTF UBXN1 UCHL1 UFL1 UFM1 UGDH UGP2 UGT1A6 UMPS UNC45A UNC93B1 UPF1 UPP1 UQCR10 UQCRC1 UQCRC2 UQCRFS1 UQCRQ USO1 USP10 USP14 USP15 USP40 USP5 USP9X UTP18 VAC14 VAPA VAT1 VAV2 VCAM1 VCL VCP VDAC1 VDAC2 VDAC3 VIM VKORC1 VKORC1L1 VPS13C VPS26A VPS26C VPS29 VPS35 VPS4B VRK2 VTN WARS1 WASHC5 WBP11 WDPCP WDR1 WDR18 WDR3 WDR37 WDR41 WDR5 WDR77 WWP1 XAB2 XDH XIRP1 XIRP2 XPNPEP1 XPO1 XPO4 XPO5 XPO7 XPOT XRCC1 XRCC5 XRCC6 XRN2 YARS1 YARS2 YBX1 YBX3 YIPF4 YME1L1 YOD1 YWHAB YWHAG YWHAH YWHAQ YWHAZ ZBTB24 ZC3H12C ZDHHC13 ZER1 ZNF207 ZNF26 ZNF326 ZW10 ZWILCH ZYG11B

Column: 41467_2025_59627_MOESM5_ESM.xlsx-Suppl_Data_1a_Prot_Quant-Gene_symbol
Genes (2013): A1BG A2M A2ML1 AAAS AAR2 AARS1 AASDHPPT ABCB10 ABCC1 ABCD3 ABCE1 ABCF2 ABCF3 ABHD14B ABLIM1 ACAA1 ACAA2 ACACA ACAD9 ACADVL ACAP2 ACAT1 ACLY ACOT7 ACOT8 ACOT9 ACOX1 ACP3 ACP7 ACSL1 ACSL3 ACSM3 ACTB ACTBL2 ACTC1 ACTL6A ACTN1 ACTN4 ACTR1A ACTR2 ACTR3 ADAM10 ADAR ADH5 ADRM1 ADSL ADSS2 AFG2A AFG3L2 AFM AGK AGL AGPAT1 AGPS AGR2 AHCY AHNAK AHNAK2 AHSA1 AIFM1 AIMP1 AIMP2 AIP AK1 AK2 AKAP7 AKR1A1 AKR1B1 AKR1C1 AKR1C3 AKT1 AKT2 ALB ALDH18A1 ALDH1A1 ALDH1A3 ALDH1B1 ALDH3A2 ALDH7A1 ALDH9A1 ALDOA ALDOC ALG1 ALG10 ALG3 ALG6 ALOX12B ALYREF ANKRD22 ANP32B ANP32E ANPEP ANXA1 ANXA11 ANXA2 ANXA3 ANXA4 ANXA5 ANXA6 ANXA7 ANXA8 AOC3 AP1B1 AP1G1 AP1G2 AP1M1 AP1S1 AP1S2 AP2A1 AP2A2 AP2B1 AP2M1 AP2S1 AP3B1 AP3D1 AP3M1 AP3M2 AP3S1 AP3S2 AP4S1 APEH APEX1 API5 APIP APMAP APOA1 APOC3 APOD APOE APOOL APRT ARCN1 ARF3 ARF4 ARF5 ARF6 ARFGEF1 ARHGAP1 ARHGAP21 ARHGAP23 ARHGDIA ARHGEF10 ARL1 ARL2 ARL3 ARL6IP5 ARL8A ARMC8 ARPC1A ARPC2 ARPC3 ARPC4 ARPC5L ARSF ASAH1 ASPH ASPRV1 ASS1 ATAD3B ATG9A ATIC ATL3 ATP12A ATP13A1 ATP1A1 ATP1B1 ATP1B3 ATP2A2 ATP2B1 ATP2B4 ATP5F1A ATP5F1B ATP5F1C ATP5F1D ATP5MF ATP5PB ATP5PD ATP5PO ATP6AP1 ATP6V0A1 ATP6V0A2 ATP6V0C ATP6V0D1 ATP6V1A ATP6V1B2 ATP6V1D ATP6V1E1 ATP6V1G1 ATP6V1H ATP9A ATRIP ATXN10 AUP1 AXL AZGP1 B3GALT6 B3GAT3 BAG2 BAIAP2 BANF1 BAX BCAP31 BCAT1 BCCIP BCKDK BID BIRC6 BKGD BLM BLMH BLOC1S2 BLVRA BLVRB BNC2 BPIFA1 BSG BTN1A1 BUB3 BYSL BZW1 BZW2 C1QBP C2CD2 C3 C4A C9orf72 CAB39 CACYBP CAD CALD1 CALM3 CALML3 CALR CALU CAMSAP3 CAND1 CANX CAP1 CAP2 CAPG CAPN1 CAPN2 CAPNS1 CAPRIN1 CAPZA1 CAPZA2 CAPZB CARD18 CARMIL1 CARS1 CASP6 CAT CAV1 CAV2 CAVIN1 CAVIN2 CBR1 CBS CBX1 CBX3 CCAR1 CCAR2 CCDC124 CCDC47 CCDC88A CCT2 CCT3 CCT4 CCT5 CCT6A CCT7 CCT8 CD151 CD44 CD47 CD59 CD63 CDC37 CDC42 CDC42BPB CDC5L CDIPT CDK1 CDK2 CDK5 CDK5RAP3 CDK6 CEBPZ CENPV CEP44 CEP70 CEP78 CERS2 CFB CFL1 CFL2 CHD5 CHEK1 CHORDC1 CHP1 CHTF18 CIAO1 CIAO2B CKAP4 CKAP5 CKB CLCC1 CLCN7 CLIC1 CLIC3 CLIC4 CLIP1 CLNS1A CLPTM1 CLPTM1L CLPX CLTA CLTC CLU CMAS CMBL CMPK1 CNBP CNDP2 CNFN CNIH4 CNOT1 CNP CNPY2 COASY COL12A1 COL18A1 COL1A1 COL6A1 COL6A3 COLGALT1 COMMD2 COMT COPA COPB1 COPB2 COPE COPG1 COPG2 COPRS COPS4 COPZ1 COQ5 CORO1B CORO1C COTL1 COX4I1 COX7A2 CPA4 CPNE1 CPNE3 CPOX CPSF1 CPSF3 CPVL CRABP2 CRBN CRIP2 CRTAP CS CSDE1 CSE1L CSK CSNK1A1 CSNK2A1 CSRP1 CST6 CSTB CTNND1 CTPS1 CTPS2 CTSA CTSB CTSC CTSH CTSV CTTN CUL4A CUTA CYB5B CYB5R2 CYB5R3 CYC1 CYCS CYFIP1 CYP1B1 CYRIB DAP3 DARS1 DBI DBN1 DCD DCDC2 DCTD DCTN1 DCXR DDB1 DDOST DDT DDX1 DDX17 DDX18 DDX19A DDX21 DDX24 DDX27 DDX28 DDX39A DDX39B DDX3X DDX42 DDX47 DDX49 DDX5 DDX50 DDX52 DDX6 DDX60 DECR1 DECR2 DEK DENND4C DENR DERL1 DHCR24 DHFR DHRS2 DHRS7B DHRSX DHX15 DHX30 DHX38 DHX40 DHX57 DHX9 DIAPH1 DIMT1 DIS3 DLAT DLD DLST DNAAF5 DNAJA1 DNAJA2 DNAJA3 DNAJB1 DNAJB11 DNAJB6 DNAJC10 DNAJC11 DNAJC13 DNAJC19 DNAJC7 DNM1L DNM2 DNPH1 DOCK11 DOCK4 DOCK9 DOLK DPF2 DPM1 DPP3 DPP7 DPY19L1 DPYSL2 DPYSL3 DRAP1 DRG1 DSTN DTD1 DTX3L DUT DYM DYNC1H1 DYNC1LI1 DYNC1LI2 DYNLL1 E2F7 EARS2 ECH1 ECHDC1 ECHS1 ECM1 ECPAS EDC4 EEA1 EEF1A1 EEF1B2 EEF1D EEF1E1 EEF1G EEF2 EEFSEC EFHD2 EFL1 EFR3A EFTUD2 EGFR EHBP1 EHD1 EHD2 EHD4 EIF1AY EIF2AK2 EIF2AK3 EIF2AK4 EIF2B1 EIF2S1 EIF2S2 EIF2S3 EIF3A EIF3B EIF3CL EIF3D EIF3E EIF3F EIF3G EIF3H EIF3I EIF3L EIF3M EIF4A1 EIF4A2 EIF4A3 EIF4B EIF4G1 EIF4G2 EIF4H EIF5 EIF5A EIF6 ELAVL1 ELMO1 ELMO2 ELOC EMC3 EMD ENO1 ENOPH1 ENTPD5 EPB41L1 EPB41L2 EPB41L4B EPB41L5 EPN2 EPPK1 EPRS1 EPS8L1 EPS8L2 ERAP1 ERAP2 ERBB2 ERCC2 ERGIC2 ERGIC3 ERH ERI1 ERLIN2 ERO1A ERP29 ERVK3-1 ESYT1 ESYT2 ETF1 ETFA EVPL EXOC2 EXOC4 EXOSC7 EZR FABP3 FABP5 FAF2 FAM120A FAM162A FANCD2 FANCI FAR1 FARP1 FARSA FARSB FASN FASTKD2 FAT3 FAU FBL FCHSD1 FCSK FDPS FEN1 FERMT1 FGB FGF2 FGG FH FKBP10 FKBP1A FKBP4 FLII FLNA FLNB FLNC FLOT1 FLOT2 FMNL2 FN1 FOXRED1 FSCN1 FSIP2 FTH1 FTL FTSJ3 FUBP1 FUBP3 FUS FXR1 FYTTD1 G3BP1 G3BP2 G6PC3 G6PD GALK1 GALNT2 GAN GANAB GAPDH GAPVD1 GARS1 GART GATD1 GATM GBA1 GC GCLM GCN1 GDI1 GDI2 GDPD3 GDPGP1 GEMIN5 GET3 GFPT1 GGCT GGH GIPC1 GLO1 GLRX3 GLS GLTP GLUD1 GLUL GM2A GMDS GMPPA GMPPB GMPS GNAI2 GNAI3 GNAS GNB1 GNL1 GNL3 GNPDA1 GOLT1B GOT1 GOT2 GPC4 GPD2 GPHRB GPI GPNMB GPT GPX4 GPX8 GRB2 GRHPR GRWD1 GSDME GSK3A GSK3B GSN GSPT2 GSR GSS GSTK1 GSTM3 GSTO1 GSTP1 GTF2H4 GTF2I GTF2IRD2 GTF3C1 GTF3C3 GTF3C5 GTPBP4 GUF1 GULP1 H1-10 H1-3 H1-5 H2AZ1 H2BC11 H2BC12 HACD3 HACL2 HADHA HADHB HAL HARS1 HAT1 HAUS2 HAX1 HBB HBD HCFC1 HDAC2 HDGF HEATR1 HEBP1 HEBP2 HEPHL1 HERC5 HEXB HIBADH HINT1 HINT2 HIP1R HK1 HK2 HKDC1 HLA-A HLA-C HLTF HM13 HMGA1 HMGB1 HMGCS1 HMOX1 HNRNPA0 HNRNPA1 HNRNPA2B1 HNRNPA3 HNRNPAB HNRNPC HNRNPD HNRNPDL HNRNPF HNRNPH1 HNRNPH2 HNRNPH3 HNRNPK HNRNPL HNRNPM HNRNPR HNRNPU HNRNPUL1 HNRNPUL2 HP HP1BP3 HPRT1 HPS6 HPX HSD17B10 HSD17B12 HSD17B4 HSDL2 HSP90AA1 HSP90AB1 HSP90B1 HSPA14 HSPA1B HSPA1L HSPA4 HSPA5 HSPA8 HSPA9 HSPB1 HSPBP1 HSPD1 HSPE1 HSPH1 HUNK HUWE1 HYOU1 IARS1 IARS2 ICMT IDE IDH1 IDH2 IDI1 IFIT5 IFITM3 IFRD2 IGF2BP2 IGF2BP3 IGF2R IGFBP2 IL18 IL1RN IL36G IL36RN ILF2 ILF3 ILK IMMT IMPA2 IMPDH2 INTS11 INTS4 IPO4 IPO5 IPO7 IPO8 IPO9 IQGAP1 IRAK1 ITGA3 ITGA6 ITGB1 ITIH1 ITIH2 ITPA ITPR2 ITPR3 IVD IVNS1ABP JAGN1 JAK1 JAK2 JCHAIN KARS1 KATNA1 KATNBL1 KCTD12 KDELR1 KDSR KHDRBS1 KHSRP KIF11 KIF13B KIF18B KIF22 KIF2A KIF5B KLC1 KLC2 KLK10 KLK6 KNTC1 KPLCE KPNA1 KPNA2 KPNA4 KPNB1 KRT4 KRTCAP2 KTN1 L2HGDH LAMB1 LAMC1 LAMP1 LAMP2 LAMTOR1 LAMTOR3 LAMTOR5 LANCL1 LAP3 LARP4 LARS1 LAS1L LASP1 LBR LCLAT1 LCN2 LDHA LDHB LGALS1 LGALS3 LGALS3BP LIG3 LMAN1 LMAN2 LMF2 LMNA LMNB1 LMNB2 LNPEP LOC100653049 LOC102724023 LOC122526780 LONP1 LONP2 LORICRIN LPCAT1 LPL LPO LPP LRBA LRG1 LRPPRC LRRC40 LRRC47 LRRC59 LSM6 LSM7 LTA4H LTF LUC7L2 LY6D LYPLA1 LYZ M6PR MAB21L4 MACF1 MAD2L1 MAGED2 MAIP1 MAL2 MANF MAP1B MAP1LC3C MAP2K1 MAP2K2 MAP2K3 MAP2K4 MAP3K7 MAP4 MAPK1 MAPK6 MARCKS MARS1 MAT2A MATR3 MBOAT7 MCCC1 MCCC2 MCM2 MCM3 MCM4 MCM5 MCM6 MCM7 MCMBP MCTS1 MCU MDH1 MDH2 MDK MDN1 MED23 MED24 MELK MEMO1 MET METAP1 METTL15 MFN2 MGA MGAT1 MGST1 MGST2 MIF MLEC MMS19 MOB1B MOB2 MOGS MON2 MOV10 MPDU1 MRPL12 MRPL15 MRPL16 MRPL18 MRPL19 MRPL21 MRPL22 MRPL3 MRPL37 MRPL4 MRPL43 MRPL49 MRPL50 MRPS23 MRPS27 MRPS28 MRPS30 MRPS34 MRTO4 MSH2 MSH3 MSH6 MSN MSRA MT-ATP6 MT-CO2 MT1G MTA1 MTA2 MTAP MTERF3 MTFMT MTHFD1 MTHFD1L MTPAP MTPN MTREX MVP MYADM MYBBP1A MYDGF MYH14 MYH9 MYL12B MYL6 MYO19 MYO1B MYO1C MYO1D MYOF NAA10 NAA15 NAA25 NACA NACA2 NAE1 NAGK NAMPT NAP1L1 NAP1L4 NAPA NAPRT NARS1 NASP NAT10 NAT14 NBPF10 NCAPD2 NCAPG NCBP1 NCCRP1 NCEH1 NCKAP1 NCLN NDRG1 NDRG2 NDRG3 NDUFA12 NDUFA13 NDUFA5 NDUFA9 NDUFB5 NDUFS1 NDUFS2 NDUFS3 NDUFS7 NDUFS8 NDUFV1 NDUFV2 NECAP2 NEDD4L NEDD8 NEK7 NEK9 NELFB NEMP1 NES NEU2 NIBAN1 NIBAN2 NIPSNAP1 NIT2 NLRX1 NMD3 NME1 NME2 NNMT NOC2L NOC3L NOMO2 NONO NOP2 NOP56 NOP58 NPC1 NPEPPS NPLOC4 NPM1 NQO1 NSDHL NSF NSMCE1 NSUN2 NT5C2 NT5C3A NT5DC1 NT5E NTMT1 NTPCR NUB1 NUBP2 NUBPL NUCB2 NUCLEOLIN NUDC NUDCD2 NUDT2 NUDT21 NUDT4B NUDT5 NUMA1 NUMB NUP107 NUP133 NUP188 NUP205 NUP210 NUP214 NUP88 NUP93 NUP98 NVL NXF1 NXT1 NXT2 OAS3 OAT ODR4 OGDH OGT OLA1 OPA1 OSBPL10 OSBPL8 OSBPL9 OSTC OTUB1 OXSR1 P3H1 P4HB PA2G4 PABPC1 PABPC4 PACS1 PAFAH1B1 PAFAH1B2 PAFAH1B3 PAICS PAK2 PALLD PAM16 PANK4 PARD3 PARD6B PARK7 PARP1 PARP14 PARP4 PARP9 PARVA PC PCBP1 PCBP2 PCMT1 PCNA PCYOX1 PDAP1 PDCD11 PDCD6 PDCD6IP PDE12 PDGFA PDHA1 PDHB PDIA3 PDIA4 PDIA6 PDLIM4 PDLIM5 PDLIM7 PDS5A PDXDC1 PDXK PEA15 PEBP1 PELO PEPD PES1 PEX11B PEX3 PFDN2 PFDN4 PFDN5 PFDN6 PFKFB2 PFKFB3 PFKL PFKP PFN1 PFN2 PGAM1 PGAM5 PGD PGK1 PGLS PGLYRP2 PGM1 PGM2 PGM3 PGP PGRMC1 PGRMC2 PHB1 PHB2 PHF6 PHGDH PHKB PIGK PIGR PIK3R4 PIP PIP5K1C PIR PKM PKP3 PLA2G4D PLA2G4E PLBD1 PLBD2 PLCD3 PLD3 PLEC PLEKHA1 PLIN3 PLK1 PLOD1 PLOD2 PLP2 PLS1 PLS3 PLSCR1 PLTP PLXNB2 PML PNP PNPLA6 PNPO POF1B POLD1 POLDIP2 POLR2B POLR2E POLRMT PON2 POR POTEJ PPA1 PPIA PPIB PPIH PPL PPM1A PPM1B PPM1F PPME1 PPP1CA PPP1CC PPP1R14B PPP1R37 PPP1R7 PPP2CB PPP2R1A PPP2R2A PPP2R5D PPT1 PRCP PRDX1 PRDX2 PRDX3 PRDX4 PRDX5 PRDX6 PREP PRKAA1 PRKACA PRKACB PRKAG1 PRKAR1A PRKAR2A PRKAR2B PRKCD PRKCI PRKCSH PRKD2 PRKDC PRMT1 PRMT5 PRORP PRPF19 PRPF31 PRPF6 PRPF8 PRPS1 PRPS2 PRPSAP1 PRPSAP2 PRSS1 PRSS3 PSAP PSAPL1 PSAT1 PSMA1 PSMA2 PSMA3 PSMA4 PSMA5 PSMA6 PSMA7 PSMB1 PSMB2 PSMB3 PSMB4 PSMB5 PSMB7 PSMB8 PSMC1 PSMC2 PSMC3 PSMC4 PSMC5 PSMC6 PSMD1 PSMD10 PSMD11 PSMD13 PSMD14 PSMD2 PSMD3 PSMD4 PSMD5 PSMD6 PSMD7 PSMD8 PSMD9 PSME1 PSME3 PSPC1 PTBP1 PTBP3 PTCD3 PTDSS1 PTGES3 PTGR1 PTK7 PTMA PTPA PTPMT1 PTS PUF60 PURA PURB PUS1 PYCR3 PYGB PYGL PZP QARS1 QNG1 QPCTL QPRT QSOX1 QTRT2 RAB10 RAB13 RAB14 RAB18 RAB1A RAB1B RAB21 RAB25 RAB29 RAB2A RAB32 RAB38 RAB3B RAB3D RAB3GAP2 RAB5A RAB5C RAB6A RAB7A RAB9A RABL2A RABL3 RAC1 RACK1 RAD21 RAD23B RAD50 RADIL RALA RALY RAN RANBP1 RANBP2 RANGAP1 RAP1B RAP1GDS1 RARS1 RARS2 RASSF6 RBBP4 RBBP7 RBM10 RBM14 RBM3 RBM39 RBM5 RBM8A RBMX RBP1 RCC1 RCC2 RCN1 RCN2 RDX RECQL REEP5 RER1 REST RETREG2 RETREG3 RFC1 RFC2 RFC3 RFC4 RFC5 RHEB RHOC RHOF RHOG RHOT1 RHOT2 RIC8A RIN1 RING1 RIOK1 RIOX1 RIPK2 RNASE7 RNF17 RNF213 RNF39 RNGTT RNH1 RNPEP RNPS1 RO60 ROCK1 RPA1 RPL10 RPL10A RPL11 RPL12 RPL13 RPL13A RPL14 RPL15 RPL17 RPL18 RPL18A RPL19 RPL21 RPL22 RPL23 RPL23A RPL24 RPL26 RPL27 RPL27A RPL28 RPL29 RPL3 RPL30 RPL31 RPL32 RPL34 RPL35 RPL35A RPL36 RPL36AL RPL37A RPL38 RPL4 RPL5 RPL6 RPL7 RPL7A RPL7L1 RPL8 RPLP0 RPLP1 RPLP2 RPN1 RPN2 RPRD1B RPS10 RPS11 RPS12 RPS13 RPS14 RPS15A RPS16 RPS17 RPS18 RPS19 RPS2 RPS20 RPS21 RPS23 RPS24 RPS25 RPS26 RPS27 RPS27A RPS28 RPS3 RPS3A RPS4X RPS5 RPS6 RPS6KA1 RPS7 RPS8 RPS9 RPSA RPTOR RRAGD RRAS2 RRBP1 RRM1 RSL1D1 RSU1 RTCB RTN3 RTN4 RTRAF RUNDC3A RUVBL1 RUVBL2 S100A10 S100A11 S100A14 S100A16 S100A2 S100A6 SACM1L SAMM50 SAR1A SARNP SARS1 SART3 SBDS SBSN SCAMP3 SCARB2 SCCPDH SCD SCFD1 SCRIB SCYL1 SCYL2 SDCBP SDHA SDR9C7 SEC11A SEC13 SEC16A SEC22B SEC23A SEC61A1 SEC63 SEH1L SEL1L SENP3 SEPTIN11 SEPTIN2 SEPTIN7 SEPTIN9 SERBP1 SERPINA12 SERPINA3 SERPINA7 SERPINB1 SERPINB13 SERPINB5 SERPINB6 SERPINB7 SERPINB9 SERPINC1 SERPINH1 SET SF3A1 SF3A3 SF3B1 SF3B2 SF3B3 SF3B6 SFN SFPQ SFRP1 SFXN1 SFXN3 SGPL1 SGTA SH3BGRL3 SH3GL1 SHMT1 SHMT2 SHPK SIPA1 SKIC2 SKP1 SLAIN2 SLC11A2 SLC16A1 SLC16A3 SLC1A5 SLC25A1 SLC25A10 SLC25A11 SLC25A13 SLC25A17 SLC25A22 SLC25A24 SLC25A3 SLC25A4 SLC25A5 SLC25A6 SLC26A2 SLC27A4 SLC29A3 SLC2A1 SLC35F6 SLC3A2 SLC44A1 SLC44A2 SLC66A1 SLC7A5 SLK SMAD9 SMARCA4 SMARCA5 SMARCC2 SMC1A SMC2 SMC3 SMC4 SMCHD1 SMCR8 SMG8 SMG9 SMPD3 SMPD4 SNAP91 SND1 SNRNP200 SNRNP70 SNRPA SNRPA1 SNRPB SNRPD1 SNRPD2 SNRPD3 SNRPE SNTB2 SNX2 SNX3 SOD1 SOD2 SORD SP100 SPIN1 SPIN2A SPIN4 SPINDOC SPINK5 SPNS1 SPRR1A SPRR1B SPRR2A SPRR2D SPRR2F SPRR2G SPRR4 SPRR5 SPTAN1 SPTBN1 SPTLC1 SPTLC2 SQOR SQSTM1 SRI SRM SRP14 SRP68 SRP9 SRPRA SRPRB SRR SRRT SRSF1 SRSF2 SRSF3 SRSF4 SRSF7 SRSF9 SSB SSBP1 SSR1 SSR3 SSR4 SSRP1 ST13 STAG1 STARD3 STAT1 STAT2 STAT3 STEAP3 STIM1 STIP1 STK24 STK26 STK35 STK38 STK38L STK39 STMN1 STOM STOML2 STRAP STS STT3A STT3B STUB1 STXBP3 SUB1 SUCLA2 SUGP2 SULT1A1 SULT2B1 SUMO2 SUN2 SUPT16H SURF4 SURF6 SYBU SYNCRIP SYNE2 SYPL1 TAB1 TAB2 TAB3 TAF15 TAF4 TAGLN2 TALDO1 TARDBP TARS1 TASOR TBCA TBK1 TBR1 TCIRG1 TCP1 TECR TELO2 TET2 TEX10 TEX264 TF TFAM TFRC TGFB1I1 TGM2 THBS1 THRAP3 THUMPD1 TIMM21 TIMM44 TIMM50 TKFC TKT TLN1 TM9SF2 TM9SF3 TM9SF4 TMBIM6 TMED10 TMED7 TMED9 TMEM109 TMEM165 TMEM167A TMEM185B TMEM214 TMEM259 TMEM33 TMEM43 TMEM97 TMOD3 TMPO TMTC3 TMX1 TNFAIP2 TNPO1 TNPO3 TNS3 TOLLIP TOMM22 TOMM34 TOMM40 TOP2A TOP2B TOR1AIP1 TOR1AIP2 TP53BP1 TPD52 TPD52L2 TPI1 TPM1 TPM3 TPM4 TPP1 TPP2 TPR TPT1 TRA2B TRAF4 TRAM1 TRAP1 TREX2 TRIM21 TRIM25 TRIM28 TRIP11 TRIP13 TRMT10C TRMT112 TRMT13 TRMT1L TRNT1 TRRAP TRUB2 TSFM TSG101 TSLIG2 TSLIG3A TSLIG3B TSN TSPAN1 TSPAN14 TSPO TST TTC1 TTI1 TTR TUBA1A TUBA1C TUBA4A TUBB TUBB2A TUBB2B TUBB3 TUBB4A TUBB4B TUBB6 TUBB8 TUBG1 TUBGCP2 TUBGCP3 TUFM TWF1 TWF2 TXN TXNDC12 TXNDC17 TXNDC5 TXNL1 TXNRD1 TYMP U2AF2 UACA UAP1 UBA1 UBA2 UBAP2L UBE2I UBE2K UBE2L3 UBE2M UBE2N UBE2NL UBE2V1 UBE3C UBQLN4 UBR4 UBTF UBXN1 UCHL1 UFL1 UFM1 UGDH UGP2 UGT1A6 UMPS UNC45A UNC93B1 UPF1 UPP1 UQCR10 UQCRC1 UQCRC2 UQCRFS1 UQCRQ USO1 USP10 USP14 USP15 USP40 USP5 USP9X UTP18 VAC14 VAPA VARS1 VAT1 VAV2 VCAM1 VCL VCP VDAC1 VDAC2 VDAC3 VIM VKORC1 VKORC1L1 VPS13C VPS26A VPS26C VPS29 VPS35 VPS4B VPS52 VRK2 VTN WARS1 WASHC5 WBP11 WDPCP WDR1 WDR18 WDR3 WDR37 WDR41 WDR5 WDR77 WWP1 XAB2 XDH XIRP1 XIRP2 XPNPEP1 XPO1 XPO4 XPO5 XPO7 XPOT XRCC1 XRCC5 XRCC6 XRN2 YARS1 YARS2 YBX1 YBX3 YIPF4 YME1L1 YOD1 YWHAB YWHAE YWHAG YWHAH YWHAQ YWHAZ ZBTB24 ZC3H12C ZDHHC13 ZER1 ZNF207 ZNF26 ZNF326 ZW10 ZWILCH ZYG11B
